Paper: PMC9833960
Gene lists read by software from the paper's tables and supplementary files (Rummagene). Names were converted to human gene symbols, whatever the organism studied; row order is not kept.

Column: JCLA-37-e24813-s005.docx-0-mRNA
Caption: lncRNAs, plotted the tables, and used Cytoscape software to construct the ceRNA network (Table **S4**)  Table S4  Click here for additional data file
Genes (36): AK9, ALOX12, ATR, BCL6, BIRC5, CAMK2D, CAMK4, CDK6, CYLD, E2F2, EPHA7, GLI2, GNAI1, GPD2, HMGB1, HMOX1, HOXB3, IGF1R, ILK, ITCH, KSR1, LCOR, MDM2, NR3C1, NTRK3, PIM1, POU2F2, RSBN1, RUNX1, SCARB1, SMO, SP1, SRCIN1, TCEAL1, TLK1, UVRAG
